Gene lists read by software from the paper's tables and supplementary files (Rummagene). Names were converted to human gene symbols, whatever the organism studied; row order is not kept.

Genes (6): NT5DC2 GBA1 NMB HDAC11 IQCC TMEM201
Column: 12672_2025_1775_MOESM1_ESM.docx-0-Unnamed_0

Paper: PMC11717769
